Gene lists read by software from the paper's tables and supplementary files (Rummagene). Names were converted to human gene symbols, whatever the organism studied; row order is not kept.

Genes (35): APC LRP1B CEBPA KLF4 DNMT3A MAP3K1 CBL RBM10 PMS2 ZFHX3 GRIN2A SPOP QKI STAG2 TET2 ATRX NOTCH1 NOTCH2 NSD1 SOX17 TSC2 LATS1 TP53 RB1 MED12 INHA NF2 ARID2 CDKN1B RAD21 DICER1 KMT2A PRDM1 ALK CDKN2A
Column: 41698_2025_944_MOESM1_ESM.xlsx-SNV-GeneName

Genes (21): RICTOR PDGFRB AKT2 PIK3CB MYCN KRAS RAF1 CHEK2 ERBB3 MDM2 AR BRAF JAK2 MDM4 FGFR3 EGFR CDK4 PIK3CA MYC ERBB2 ALK
Column: 41698_2025_944_MOESM1_ESM.xlsx-CNA-GeneName

Paper: PMC12116725
